Source: Rummagene, which extracts columns of genes from supplementary tables. Genes are given as human symbols even where the study used another organism, and not in the table's order.

Genes (15): PRMT3 DDAH1 PRMT6 DDAH2 PRMT9 CARM1 ASL ARG2 PRMT1 PRMT8 PRMT7 ASS1 PRMT2 PRMT5 ARG1
Column: 12885_2025_13908_MOESM1_ESM.pdf-0-Unnamed_0

Paper: PMC11948839
